Gene lists read by software from the paper's tables and supplementary files (Rummagene). Names were converted to human gene symbols, whatever the organism studied; row order is not kept.

Genes (196): PXMP4 TMEM141 SMIM3 HTR1A CHCHD5 PLAC9 RPS14 UNC45A SNX1 MAP2K3 NAT14 PPL USE1 NXT1 RCN3 THEM4 METTL26 WDR59 AGO2 TIMM10B DNAAF9 IGFBP3 HINT2 ADPRS ASS1 PCSK7 ASXL2 TMEM106B TIMP2 FST GABRG2 ZNF132 TLK2 TMEM131 CCR7 BBLN PAWR APBA3 INSR GIPC1 TASOR2 PIGP STX5 KIAA0586 APPL1 GGN LARP1 KLHL24 DHRS1 ACY1 DNTTIP1 COPRS MOCS2 DNAJC30 SIRT2 PIK3C2A SEC62 ATP6V1H CACNG2 ARIH1 LRFN1 FBXL12 SFRP5 DBNDD2 LGALS12 TMEM220 TRAPPC6A ADAMTS18 ACTR1B PHF2 PXK RSPO4 FBXO42 TBC1D10B HACL2 GNPTG ZNF630 SDHAF1 PPIL1 VWDE CCS FN1 PARVB UBAP1 RNF181 PSME3IP1 SNTB2 DHX58 MIF PSMB10 EMC9 OR1D2 MTARC2 TMEM121B TMEM164 PCBD1 PPP2R5A FTHL17 CASP9 RNASET2 LZTS2 ECD R3HDM1 EVI2B PAXBP1 MSRB2 MAP1LC3A CPT1C AHSP GNG5 ATOH8 PPCDC ZNF576 HS3ST3B1 TMPRSS3 FOXD3 TMEM88 PGLS MPV17L2 PSMB4 ZNF169 SORBS2 NASP TRUB2 LSM4 ZNF518B ERBB4 CATSPERT MAP2K5 DYM FAM199X RIDA HMBS PDE4D EPS8L1 MXD4 CHAC1 SCO2 TRAPPC2L CD207 ARAP3 REX1BD FN3KRP PRSS27 NTHL1 COQ7 CRY1 SRRM1 NT5C USP30 LMF2 POU4F1 HP1BP3 MRPL11 RPS26 WDFY1 SLC25A39 CBR3 THADA HUNK DUSP22 CCDC138 TCF7L2 BMPR1A SCAMP2 SLC38A8 HERC4 RNF220 ACP2 SRGAP2C MAPKAPK5 NAA35 COASY P2RY4 RAC3 RWDD2B AK1 LRRIQ3 WDR11 RBBP4 BBX PLEKHO1 GBP2 EFCC1 FOSL2 PDIK1L GGACT TMED1 ANAPC5 ASPSCR1 KANK2 ACD FAM174C TSR3 FAM20B ATG5
Column: CAS-109-3285-s008.docx-0-Gene_Symbol
Caption: results are shown as the ratios against the mock (without GO‐Y078; Figure 3, Table **S2**)  Click here for additional data file

Paper: PMC6172066
